Source: Rummagene, which extracts columns of genes from supplementary tables. Genes are given as human symbols even where the study used another organism, and not in the table's order.

Genes (13): SPN TNRC6B COL6A6 ITGA8 USP36 GAS6 COL2A1 NLRP6 FIGNL1 SELP HSPG2 PXN SUSD5
Column: 12881_2016_Article_330.nxml--Gene
Caption: Identified variants were prioritized according to their ontology grouping in ECM and/or inflammation (Table **2**)  Single nucleotide variants identified in our whole-exome screen of OA patients and validated by Sanger sequencingHSPG2SUSD5ITGA8PXNCOL2A1COL6A6FIGNL1USP36SPNTNRC6BSELPNLRP6GAS6

Paper: PMC5073985
